Paper: PMC4636226 (part 7 of 18)
Source: Rummagene, which extracts columns of genes from supplementary tables. Genes are given as human symbols even where the study used another organism, and not in the table's order.

Column: pone.0141171.s004.xls-Genes_Down_mRNA-Unnamed_2
Genes (2337): A1BG, AAGAB, AAMP, ABCE1, ABCF2, ABHD14A, ABHD14B, ABI1, ABRACL, ABRAXAS1, ACAA2, ACADM, ACAT1, ACAT2, ACO2, ACOT8, ACP1, ACTB, ACTR10, ACTR1A, ACTR2, ACTR3, ACTR6, ACYP2, ADCK2, ADH5, ADI1, ADIPOR1, ADISSP, ADK, ADRM1, ADSL, ADTRP, AFTPH, AGA, AGFG1, AGTRAP, AHCY, AHCYL1, AHSA1, AIDA, AIFM1, AK2, AK3, AK5, AKIRIN1, AKR1A1, AKR1B1, AKR7A2, ALDH18A1, ALDH9A1, ALDOA, ALDOC, ALG1, ALG5, ALG8, ALKBH5, ALKBH7, ALOX5AP, AMFR, ANAPC1, ANAPC10, ANAPC11, ANAPC13, ANAPC15, ANAPC16, ANKRD13A, ANP32A, ANP32B, ANP32E, ANTKMT, ANTXR2, ANXA1, ANXA11, ANXA2R, ANXA4, ANXA5, ANXA6, ANXA7, AP1M1, AP1S1, AP1S2, AP2B1, AP2M1, AP2S1, AP3S1, APEX1, API5, APLP2, APMAP, APOBEC3C, APOBEC3G, APP, APRT, AQP3, ARF1, ARF3, ARF4, ARF5, ARF6, ARFGAP3, ARFRP1, ARHGAP15, ARHGDIB, ARL1, ARL14EP, ARL2, ARL2BP, ARL4A, ARL4C, ARL5A, ARL6IP1, ARL6IP5, ARL6IP6, ARL8B, ARLN, ARMC6, ARNT, ARPC1B, ARPC2, ARPC3, ARPC4, ARPC5, ASAH1, ASCC1, ASF1A, ASH2L, ASNSD1, ATF1, ATG10, ATG12, ATG3, ATG5, ATIC, ATMIN, ATOX1, ATP1A1, ATP1B3, ATP5F1A, ATP5F1B, ATP5F1C, ATP5F1D, ATP5F1E, ATP5IF1, ATP5MC1, ATP5MC2, ATP5MC3, ATP5ME, ATP5MF, ATP5MJ, ATP5MK, ATP5PB, ATP5PD, ATP5PF, ATP5PO, ATP6AP2, ATP6V0B, ATP6V0C, ATP6V0D1, ATP6V0E1, ATP6V0E2, ATP6V1B2, ATP6V1D, ATP6V1E1, ATP6V1F, ATP6V1G1, ATPAF1, ATRAID, ATXN10, ATXN7L3B, AURKAIP1, AZIN1, AZU1, B3GALT6, B4GALT1, BABAM2, BACC1, BAG1, BANF1, BATF, BAX, BBLN, BCAS2, BCAS4, BCCIP, BCKDHA, BCKDHB, BCL2, BCL2A1, BCL2L1, BCL2L12, BCL2L13, BCL7C, BEX3, BEX4, BID, BIN1, BLCAP, BLMH, BLOC1S1, BLOC1S2, BLOC1S4, BLOC1S6, BNIP2, BNIP3L, BOD1, BOLA3, BORCS7, BRI3, BRK1, BSG, BST2, BTBD1, BTF3, BTF3L4, BTG1, BUB3, BUD31, BZW1, BZW2, C11orf58, C11orf68, C12orf75, C12orf76, C14orf119, C15orf40, C18orf32, C19orf12, C19orf25, C19orf53, C1D, C1QBP, C1orf122, C1orf162, C22orf39, C5orf15, C8orf33, C9orf78, CA5B, CAB39, CACYBP, CALCOCO2, CALHM6, CALM1, CALM2, CALM3, CAMLG, CAMTA1, CANX, CAP1, CAPG, CAPNS1, CAPZA2, CAPZB, CARD16, CARHSP1, CASP4, CASP6, CAT, CBFB, CBR1, CBX1, CCDC107, CCDC12, CCDC124, CCDC167, CCDC25, CCDC28A, CCDC32, CCDC57, CCDC85B, CCDC90B, CCDC91, CCDC97, CCNB1IP1, CCNC, CCND3, CCNDBP1, CCNG1, CCNG2, CCNI, CCNY, CCT2, CCT3, CCT4, CCT5, CCT6A, CCT7, CCT8, CD164, CD2, CD244, CD27, CD320, CD37, CD3D, CD3E, CD3G, CD40LG, CD44, CD48, CD52, CD53, CD55, CD59, CD63, CD69, CD7, CD74, CD79B, CD81, CD82, CD8A, CD8B, CD8B2, CD96, CDC26, CDC42, CDC42EP3, CDC50A, CDCA7L, CDIP1, CDIPT, CDK2AP1, CDK2AP2, CDK4, CDS2, CENPB, CENPK, CENPX, CEP20, CERS2, CERS4, CFAP298, CFAP36, CFDP1, CFL1, CFP, CHCHD1, CHCHD10, CHCHD2, CHCHD3, CHCHD5, CHCHD7, CHI3L2, CHIC2, CHID1, CHLSN, CHMP2A, CHMP2B, CHMP3, CHMP4A, CHMP4B, CHMP5, CHMP6, CHP1, CHPT1, CHRAC1, CHTF8, CHURC1, CIAO2A, CIAO2B, CINP, CISH, CITED2, CITED4, CKLF, CKS1B, CKS2, CLN6, CLNS1A, CLPP, CLPTM1L, CLTA, CLTB, CMAS, CMC1, CMC2, CMPK1, CMSS1, CMTM3, CMTM6, CMTM7, CNBP, CNIH1, CNIH4, CNN2, CNOT7, CNOT8, CNPY2, CNPY3, COA1, COA3, COA4, COA6, COA8, COMMD1, COMMD10, COMMD3-BMI1, COMMD4, COMMD6, COMMD7, COMMD8, COMMD9, COMT, COPA, COPB2, COPE, COPS3, COPS4, COPS5, COPS6, COPS8, COPS9, COPZ1, CORO1A, CORO1B, COTL1, COX11, COX14, COX16, COX17, COX4I1, COX5A, COX5B, COX6A1, COX6B1, COX6C, COX7A2, COX7A2L, COX7C, COX8A, COXFA4, CPNE3, CPQ, CPSF2, CPSF3, CREB3, CREBL2, CREG1, CREM, CRKL, CRLF3, CRLS1, CRTAP, CRYL1, CSDE1, CSGALNACT1, CSNK2A1, CSRNP1, CSRP1, CST7, CSTB, CTBS, CTDNEP1, CTDSP1, CTDSP2, CTNNBL1, CTR9, CTSC, CTSD, CTSG, CTSH, CTSS, CTSW, CTSZ, CUEDC2, CUTC, CWC27, CXCR4, CXXC5, CXorf38, CYB561A3, CYB561D2, CYB5A, CYB5B, CYB5R1, CYB5R3, CYB5R4, CYBA, CYC1, CYCS, CYFIP2, CYREN, CYRIB, CYTIP, DACT1, DAD1, DAP, DAP3, DARS1, DAZAP2, DBI, DBNDD2, DBNL, DBP, DCAF6, DCK, DCP2, DCPS, DCTD, DCTN2, DCTN3, DCTPP1, DCXR, DDIT4, DDOST, DDT, DDX19A, DDX3X, DDX50, DECR1, DEDD2, DEFA3, DEFA4, DEGS1, DEMA1, DENR, DERA, DERL1, DERL2, DEXI, DGCR6L, DGUOK, DHFR, DHRS12, DHRS4, DHRS4L2, DHRS7, DIABLO, DIMT1, DMAC1, DNAJA1, DNAJB11, DNAJB9, DNAJC1, DNAJC10, DNAJC14, DNAJC19, DNAJC8, DNAJC9, DNASE2, DNLZ, DNPH1, DOK2, DPH5, DPM1, DPM2, DPM3, DPP4, DPY30, DPYD, DR1, DRAM2, DRAP1, DRC2, DRG1, DSTN, DTD1, DTNBP1, DTYMK, DUSP1, DUSP12, DUSP16, DUSP23, DUSP5, DYM, DYNC1I2, DYNC1LI1, DYNLL1, DYNLL2, DYNLRB1, DYNLT3, DYRK4, EAF2, EBAG9, EBNA1BP2, EBPL, ECH1, ECHDC1, ECHS1, ECI1, ECI2, EDEM2, EDF1, EEF1AKMT2, EEF1B2, EEF1D, EEF1E1, EEF1G, EEF2, EEFSEC, EFCAB14, EGLN1, EGLN2, EHD1, EHD4, EI24, EID1, EID2, EIF1AX, EIF2A, EIF2AK1, EIF2S1, EIF2S2, EIF2S3, EIF3D, EIF3E, EIF3F, EIF3G, EIF3H, EIF3I, EIF3J, EIF3K, EIF3L, EIF3M, EIF4A3, EIF4B, EIF4E, EIF4E3, EIF4EBP2, EIF4EBP3, EIF4G2, EIF6, EIPR1, ELANE, ELAVL1, ELK1, ELK3, ELOB, ELOC, ELOF1, ELOVL1, ELOVL5, ELP3, ELP5, ELP6, EMB, EMC10, EMC3, EMC4, EMC6, EMC7, EMP3, ENO1, ENO3, ENOPH1, ENSA, ENY2, EPRS1, ERAP1, ERAP2, ERGIC1, ERGIC2, ERGIC3, ERH, ERI3, ERLEC1, ERP29, ERP44, ESD, ESYT2, ETFA, ETFB, ETFRF1, ETHE1, ETS1, EVI2A, EVI2B, EXOC4, EXOC5, EXOSC1, EXOSC5, EXOSC7, EXT2, FAABTP, FAAP20, FAF1, FAM107B, FAM120AOS, FAM162A, FAM168B, FAM174C, FAM204A, FAM89B, FARS2, FARSB, FAU, FBL, FBXL14, FBXL17, FBXL5, FBXO25, FBXO6, FBXO7, FCER1G, FCF1, FCGR3B, FCGRT, FCMR, FCN1, FDFT1, FDPS, FGFR1OP2, FH, FHL1, FIBP, FIS1, FKBP1A, FKBP2, FKBP3, FKBP5, FKBP8, FLI1, FLOT2, FLYWCH2, FMC1-LUC7L2, FNTA, FOS, FOXK2, FOXO1, FRAT2, FTH1, FTL, FXN, FXR1, FXYD5, FYTTD1, G6PC3, GABARAP, GABARAPL2, GADD45GIP1, GALNT1, GALNT10, GALNT11, GALNT2, GAMT, GAPDH, GAR1, GATD3, GCHFR, GCSAM, GDI2, GEMIN7, GET3, GFER, GFM1, GGCT, GGPS1, GHDC, GHITM, GID8, GIMAP1, GIMAP2, GIMAP4, GIMAP6, GIMAP7, GIPC1, GLIPR1, GLIPR2, GLMP, GLO1, GLOD4, GLRX, GLRX3, GLRX5, GLTP, GLUD1, GLUL, GMDS, GMFG, GMPR2, GMPS, GNA12, GNAI2, GNAI3, GNAS, GNB1, GNB2, GNB5, GNG2, GNG5, GNPDA1, GNPTAB, GNPTG, GNS, GOLM2, GOLPH3, GORASP2, GOT2, GPI, GPN1, GPR108, GPR160, GPR171, GPR18, GPX1, GPX4, GPX7, GRB2, GRHPR, GRK6, GRN, GRSF1, GRWD1, GSK3A, GSR, GSTO1, GSTP1, GTF2A2, GTF2E2, GTF2F1, GTF2H3, GTF3A, GTF3C6, GTPBP10, GUK1, GYG1, GYPC, GZMA, GZMK, GZMM, H1-2, H2AC25, H2AJ, H2AZ2, H2BC12, H3-3A, HACD2, HACD4, HADH, HADHA, HADHB, HAT1, HAUS1, HAUS4, HAX1, HBA1, HBB, HBG2, HCFC1R1, HCLS1, HCST, HDAC1, HDAC2, HDDC2, HDDC3, HDGF, HDHD2, HDHD5, HEBP2, HENMT1, HERC3, HEXB, HIBADH, HIGD1A, HIGD2A, HIKESHI, HINT1, HINT2, HIPK3, HK1, HLA-B, HLA-C, HLA-DQA1, HLA-DQB1, HLA-DRA, HMCES, HMGA1, HMGN2, HMGN4, HMOX2, HNRNPA0, HNRNPA1, HNRNPA1L3, HNRNPA2B1, HNRNPA3, HNRNPC, HNRNPF, HNRNPH3, HNRNPK, HNRNPM, HNRNPR, HOPX, HPCAL1, HPF1, HPRT1, HPS3, HPS6, HSD17B11, HSD17B12, HSD17B4, HSP90AA1, HSP90AB1, HSP90B1, HSPA5, HSPA8, HSPB1, HSPBP1, HSPE1, HTATIP2, HTATSF1, HVCN1, IAH1, IARS2, ICAM2, ICAM3, ICE2, ICMT, IDH2, IER2, IER3IP1, IFI27, IFI27L2, IFITM1, IFITM2, IFITM3, IFNAR1, IFNGR1, IFNGR2, IFT52, IFT57, IGBP1, IGF2R, IGLL5, IL10RB, IL24, IL2RA, IL2RG, IL32, IL6R, ILK, ILRUN, IMMP1L, IMP3, IMPA1, IMPDH2, ING4, INO80C, INTS15, IPO5, IPO7, IRF2, IRF2BP1, IRF8, ISCA1, ISCA2, ISCU, ISG15, ISG20, ISOC2, ISY1, ITGAE, ITGB1BP1, ITGB2, ITM2A, ITM2B, ITM2C, ITPA, JADE2, JAGN1, JAK1, JKAMP, JOSD2, JPT1, JTB, JUN, JUNB, KARS1, KCNQ1, KCTD18, KCTD5, KDELR1, KDSR, KEAP1, KGD4, KHDRBS1, KIAA0040, KIAA0930, KIAA1143, KIAA1191, KIAA2013, KLHDC3, KLRB1, KLRD1, KLRG1, KLRK1, KRCC1, KRT10, KRTCAP2, KTI12, LAMP1, LAMP2, LAMTOR1, LAMTOR2, LAMTOR3, LAMTOR4, LAMTOR5, LAPTM4A, LAPTM5, LASP1, LBH, LBR, LCK, LCMT1, LCP1, LDHA, LDHB, LGALS1, LGALS3, LHPP, LIME1, LIPA, LITAF, LMAN2, LMBR1, LMBRD1, LPAR6, LPXN, LRBA, LRP10, LRPAP1, LRPPRC, LRRC61, LRRC75A, LRRC8D, LSM1, LSM10, LSM12, LSM4, LSM5, LSM6, LSM7, LSP1, LTA4H, LTAP1, LY75, LY9, LYN, LYPLA1, LYPLA2, LYRM1, LYRM2, LYRM4, LYSMD2, LYZ, LZIC, M6PR, MACROH2A1, MAD1L1, MAD2L2, MAF1, MAGEF1, MAGEH1, MAGOH, MAGOHB, MAL, MAN1A1, MAP1LC3B, MAP2K1, MAP2K3, MAPK1, MAPK13, MAPK9, MAPKAP1, MAPKAPK3, MAPRE1, MARCHF2, MARCHF5, MARCHF7, MARCKSL1, MAT2B, MATK, MAX, MCFD2, MCMBP, MCRIP1, MCTS1, MCUB, MDFIC, MDH1, ME2, MEA1, MEAF6, MED1, MED28, MED29, MED30, MED4, MEI1, MESD, METAP2, METRN, METTL21A, METTL23, METTL5, METTL9, MFF, MFHAS1, MFNG, MFSD1, MGAT1, MGMT, MGST3, MICOS10, MICOS13, MICU1, MID1IP1, MIEN1, MIF, MIF4GD, MIMS2, MKRN2, MMADHC, MOB4, MOCS2, MORF4L1, MOSPD3, MPC1, MPC2, MPG, MPI, MPO, MR1, MRFAP1, MRFAP1L1, MRM2, MRPL1, MRPL11, MRPL12, MRPL13, MRPL14, MRPL15, MRPL16, MRPL18, MRPL20, MRPL21, MRPL22, MRPL23, MRPL24, MRPL27, MRPL28, MRPL3, MRPL33, MRPL34, MRPL35, MRPL36, MRPL37, MRPL40, MRPL43, MRPL46, MRPL47, MRPL48, MRPL51, MRPL52, MRPL53, MRPL54, MRPL57, MRPL58, MRPS10, MRPS11, MRPS12, MRPS15, MRPS18A, MRPS18C, MRPS23, MRPS24, MRPS26, MRPS27, MRPS28, MRPS31, MRPS33, MRPS34, MRPS35, MRPS5, MRPS6, MRPS7, MSN, MSRA, MSRB1, MT1F, MTCH2, MTDH, MTHFS, MTLN, MTPN, MTREX, MVB12A, MYADM, MYC, MYCBP, MYDGF, MYG1, MYL12A, MYL12B, MYL6, MZT2A, MZT2B, NAA20, NAA38, NAALADL1, NABP2, NACA, NAMPT, NAP1L1, NASP, NAXE, NBDY, NBR1, NCAPD2, NCBP2AS2, NDEL1, NDFIP1, NDRG3, NDUFA1, NDUFA10, NDUFA11, NDUFA12, NDUFA13, NDUFA2, NDUFA5, NDUFA7, NDUFA8, NDUFA9, NDUFAB1, NDUFAF2, NDUFAF3, NDUFAF4, NDUFAF8, NDUFB1, NDUFB10, NDUFB2, NDUFB3, NDUFB4, NDUFB5, NDUFB6, NDUFB7, NDUFB8, NDUFB9, NDUFC1, NDUFC2, NDUFS4, NDUFS5, NDUFS6, NDUFS7, NDUFV2, NECAP2, NEDD8, NEDD9, NEK7, NEK9, NELFB, NENF, NFU1, NFYA, NHEJ1, NHP2, NICOL1, NINJ1, NIPA2, NIPSNAP1, NIPSNAP2, NKAPD1, NKG7, NMD3, NME1, NME1-NME2, NME2, NME4, NMRAL1, NMT2, NOA1, NOB1, NOL7, NOLC1, NOP10, NOP53, NOSIP, NOTCH2, NPC2, NPM1, NPM3, NPTN, NRAS, NSA2, NSFL1C, NSL1, NSMCE1, NSMCE2, NSMCE3, NT5DC1, NTAN1, NTPCR, NUBP2, NUCB2, NUCKS1, NUDC, NUDCD2, NUDCD3, NUDT1, NUDT16L1, NUDT2, NUDT21, NUDT4, NUDT5, NUMB, NUP50, NUS1, NUTF2, NXPE3, OARD1, OAT, OAZ1, OAZ2, OCEL1, OCIAD1, OCIAD2, OGDH, OGFOD3, OLA1, OMA1, ORAI2, ORC3, ORC4, ORMDL2, ORMDL3, OSBPL9, OSM, OST4, OSTC, OSTF1, OSTM1, OTUD1, OXA1L, OXCT1, OXNAD1, P2RX5, P4HB, PA2G4, PABPC1, PABPC4, PACSIN2, PAFAH1B3, PAICS, PAIP1, PAIP2, PAK2, PANK2, PAPOLA, PAPSS1, PARK7, PARL, PARP1, PARP16, PARVB, PCBP1, PCBP2, PCGF5, PCID2, PCMT1, PCMTD1, PCNA, PCNP, PDAP1, PDCD10, PDCD2, PDCD5, PDCD6, PDCD7, PDCL3, PDE4B, PDE6D, PDHB, PDIA3, PDIA4, PDIA6, PDK2, PDLIM1, PDLIM2, PDS5A, PDXK, PEA15, PEBP1, PEF1, PEPD, PET100, PET117, PEX19, PEX2, PEX39, PFDN1, PFDN2, PFDN4, PFDN5, PFN1, PGAM1, PGD, PGLS, PGM1, PGRMC2, PHB1, PHC2, PHF5A, PHPT1, PIGK, PIGP, PIGS, PIGT, PIGY, PIK3AP1, PIK3C3, PIM1, PIN1, PIP4K2A, PITHD1, PITPNA, PITPNB, PITPNC1, PJA1, PKIA, PKM, PLAAT4, PLAC8, PLEKHA2, PLEKHA3, PLEKHB1, PLEKHB2, PLEKHF2, PLEKHJ1, PLGRKT, PLIN2, PLPBP, PLPP5, PLRG1, PLSCR3, PMAIP1, PMPCB, PMVK, PNKD, PNP, PNRC1, POC1B, POGK, POLD2, POLD4, POLE4, POLR1D, POLR1E, POLR2E, POLR2F, POLR2G, POLR2I, POLR2J, POLR2K, POLR2L, POLR2M, POLR3H, POMP, POP4, POP5, POP7, PPA1, PPA2, PPCS, PPDPF, PPHLN1, PPIA, PPIB, PPID, PPIH, PPIL3, PPM1B, PPM1G, PPP1CA, PPP1R14B, PPP1R2, PPP1R7, PPP1R8, PPP2CA, PPP2CB, PPP2R1A, PPP2R3C, PPP2R5A, PPP3CB, PPP4C, PPP6C, PPT1, PRAF2, PRCP, PRDM1, PRDX1, PRDX2, PRDX3, PRDX4, PRDX5, PRDX6, PRELID1, PRKACA, PRKACB, PRKAG1, PRKAR1A, PRKCB, PRKCSH, PRKRA, PRKX, PRMT1, PRMT2, PRNP, PRORP, PRPF18, PRPF19, PRPF38A, PRPF6, PRPS1, PRPS2, PRPSAP1, PRPSAP2, PRR13, PRR5, PRTN3, PRUNE1, PSAP, PSENEN, PSMA2, PSMA3, PSMA4, PSMA5, PSMA6, PSMA7, PSMB1, PSMB10, PSMB2, PSMB5, PSMB6, PSMB7, PSMC3, PSMC4, PSMC5, PSMD10, PSMD13, PSMD14, PSMD4, PSMD6, PSMD8, PSMD9, PSME1, PSME2, PSME3, PSMF1, PSMG1, PSMG4, PTBP3, PTDSS1, PTEN, PTGER2, PTGES3, PTMA, PTP4A2, PTP4A3, PTPA, PTPMT1, PTPN11, PTPN18, PTPN2, PTPN9, PTPRC, PTPRCAP, PTRHD1, PUM2, PWP1, PXK, PYCARD, PYCR2, PYGO2, PYM1, QARS1, QDPR, QSOX1, R3HCC1, RAB10, RAB11A, RAB18, RAB27A, RAB29, RAB2A, RAB4A, RAB5B, RAB5C, RAB5IF, RAB6A, RAB7A, RAB8B, RABGAP1L, RAC1, RAC2, RACK1, RAD51C, RALA, RALB, RALBP1, RALY, RAN, RANGRF, RAP1A, RAP1B, RAP1GDS1, RAP2B, RASSF2, RASSF3, RB1, RBBP4, RBBP7, RBIS, RBM4, RBM42, RBM7, RBMX2, RBX1, RCC1, RCHY1, RCN2, RCSD1, RDH11, REEP5, REPIN1, RER1, RETREG2, RFTN1, RFXANK, RGL4, RGS1, RGS10, RGS19, RHEB, RHNO1, RHOA, RHOB, RHOC, RHOF, RHOG, RHOH, RILPL2, RLIG1, RNASEH2B, RNASEH2C, RNASEK, RNF11, RNF113A, RNF114, RNF130, RNF138, RNF139, RNF141, RNF167, RNF181, RNF187, RNF26, RNF41, RNF7, RNPEP, ROMO1, RPA1, RPA2, RPA3, RPAP3, RPIA, RPL10A, RPL11, RPL12, RPL13, RPL14, RPL15, RPL17, RPL18, RPL18A, RPL19, RPL21, RPL22, RPL22L1, RPL23, RPL23A, RPL24, RPL26, RPL26L1, RPL27, RPL27A, RPL28, RPL29, RPL30, RPL31, RPL32, RPL34, RPL35, RPL35A, RPL36, RPL36AL, RPL37, RPL37A, RPL38, RPL39, RPL4, RPL41, RPL5, RPL6, RPL7, RPL8, RPL9, RPLP0, RPLP1, RPLP2, RPN1, RPN2, RPP25L, RPP30, RPS10, RPS10-NUDT3, RPS11, RPS12, RPS13, RPS14, RPS15, RPS15A, RPS16, RPS17, RPS19BP1, RPS2, RPS20, RPS21, RPS23, RPS24, RPS27, RPS27A, RPS27L, RPS28, RPS29, RPS3, RPS3A, RPS4X, RPS5, RPS6, RPS6KA1, RPS6KA3, RPS7, RPS8, RPSA, RRAGA, RRAGC, RRP7A, RRS1, RSL1D1, RSL24D1, RSU1, RTCB, RTF2, RTL8C, RTN3, RTN4, RTRAF, RUVBL1, RUVBL2, RWDD1, RWDD4, S100A10, S100A11, S100A4, S100A6, S100A8, S100A9, S100B, S1PR4, SAE1, SAMM50, SAP18, SARAF, SARNP, SCAMP2, SCAND1, SCOC, SCP2, SCPEP1, SDCBP, SDF2, SDF2L1, SDF4, SDHAF2, SDHAF3, SDHB, SDHC, SDHD, SEC11A, SEC11C, SEC13, SEC23A, SEC23B, SEC31A, SEC61A1, SEC61B, SEC61G, SEC62, SEL1L3, SELENOF, SELENOH, SELENOK, SELENOM, SELENON, SELENOS, SELENOT, SELENOW, SELPLG, SEM1, SENP3, SEPHS1, SEPHS2, SEPTIN6, SEPTIN7, SEPTIN9, SERBP1, SERF2, SERGEF, SERINC3, SERP1, SERPINB1, SESN1, SET, SETD3, SF3A3, SF3B5, SF3B6, SFT2D1, SGK1, SGTA, SH2D1A, SH3BGRL, SH3BGRL3, SH3BP5, SH3YL1, SHISA5, SHMT2, SHOC2, SIGMAR1, SIL1, SINHCAF, SIRAL2, SIRPG, SIT1, SIVA1, SKA2, SKAP1, SKIC8, SKP1, SLA2, SLAIN1, SLAMF6, SLC25A11, SLC25A20, SLC25A26, SLC25A3, SLC25A46, SLC25A5, SLC35A4, SLC35B2, SLC35D2, SLC35E1, SLC38A1, SLC39A1, SLC39A3, SLC39A6, SLC39A8, SLC40A1, SLC41A3, SLC46A3, SLC50A1, SLC61A1, SLC66A2, SLC66A3, SLC71A2, SLIRP, SLX9, SMAD2, SMARCA5, SMARCB1, SMARCE1, SMIM11, SMIM12, SMIM15, SMIM19, SMIM20, SMIM26, SMIM29, SMIM30, SMIM7, SMPD1, SMS, SMU1, SMYD2, SMYD3, SNAP23, SNAP29, SNAP47, SNAPC5, SNAPIN, SND1, SNF8, SNRNP25, SNRPB, SNRPB2, SNRPC, SNRPD1, SNRPD2, SNRPD3, SNRPE, SNRPF, SNRPG, SNRPN, SNU13, SNURF, SNX12, SNX15, SNX17, SNX2, SNX3, SNX32, SNX6, SOAT1, SOCS1, SOCS2, SOD1, SP140, SPAG7, SPCS1, SPCS2, SPG21, SPI1, SPINT2, SPOCK2, SPRING1, SPRYD3, SQOR, SRF, SRGN, SRI, SRM, SRP14, SRP19, SRP72, SRP9, SRPRB, SRSF5, SS18L2, SSBP1, SSNA1, SSR1, SSR2, SSR3, SSRP1, SSU72, ST13, ST6GAL1, STAG2, STARD10, STARD3NL, STIP1, STK16, STK17A, STK17B, STK24, STK26, STK40, STMN1, STMP1, STN1, STOM, STOML2, STRADB, STRAP, STT3A, STT3B, STUB1, STX10, STX5, STX8, STYX, SUB1, SUCLG1, SUCLG2, SUGT1, SUMO1, SUMO2, SUMO3, SUPT4H1, SVBP, SVIP, SYF2, SYNCRIP, SYNGR2, SYPL1, SYS1, TADA3, TAF10, TAF12, TAF7, TAGAP, TAGLN2, TALDO1, TAPBPL, TARS1, TATDN1, TAX1BP1, TAX1BP3, TBC1D1, TBC1D14, TBC1D22A, TBC1D31, TBC1D5, TBCA, TBCB, TBCC, TBPL1, TCEA1, TCEA2, TCEA3, TCEAL8, TCL1A, TCTA, TDP1, TEN1, TES, TESC, TEX264, TFDP1, TGFBR1, THAP11, THAP12, THAP5, THOC3, THOC7, THYN1, TIFA, TIGIT, TIMM10, TIMM13, TIMM50, TIMM8B, TIMM9, TIMMDC1, TIMP1, TINF2, TIPRL, TLE5, TLNRD1, TM2D1, TM7SF3, TM9SF2, TM9SF3, TMA7, TMBIM1, TMBIM4, TMBIM6, TMCO1, TMED10, TMED2, TMED3, TMED5, TMED7, TMED9, TMEM101, TMEM106C, TMEM123, TMEM126A, TMEM126B, TMEM127, TMEM128, TMEM140, TMEM141, TMEM147, TMEM14B, TMEM14C, TMEM160, TMEM167B, TMEM179B, TMEM18, TMEM185B, TMEM203, TMEM205, TMEM208, TMEM218, TMEM219, TMEM222, TMEM230, TMEM248, TMEM250, TMEM256, TMEM258, TMEM35B, TMEM42, TMEM50A, TMEM59, TMEM69, TMEM70, TMEM9, TMEM9B, TMIGD2, TMOD3, TMSB10, TMSB4X, TMUB1, TMX1, TMX2, TMX4, TNFAIP8, TNFRSF1A, TNFSF12, TOB1, TOLLIP, TOMM20, TOMM22, TOMM5, TOMM6, TOMM7, TOMM70, TOP1MT, TOP2B, TOR1A, TOR2A, TOR3A, TOX4, TPD52, TPD52L2, TPGS2, TPM3, TPP1, TPRG1L, TPRKB, TPST2, TRAF3IP2, TRAM1, TRAPPC1, TRAPPC2L, TRAPPC3, TRAPPC5, TRAPPC6A, TRAT1, TRIAP1, TRIM4, TRIM69, TRIP4, TRIR, TRMT10C, TRMT112, TRPV2, TSC22D4, TSEN15, TSHZ1, TSLIG1, TSN, TSNAX, TSPAN17, TSPAN18, TSPAN3, TSPAN31, TSPO, TSPYL1, TSR2, TSR3, TSTD1, TTC1, TTC39C, TUBA1B, TWF2, TXN, TXN2, TXNDC12, TXNDC15, TXNDC17, TXNDC9, TXNL1, TXNL4A, TXNRD2, TZMP1, U2AF1, UBA2, UBA52, UBAC2, UBB, UBC, UBE2A, UBE2B, UBE2D2, UBE2D3, UBE2E1, UBE2E3, UBE2F, UBE2G1, UBE2J1, UBE2J2, UBE2K, UBE2L3, UBE2L6, UBE2M, UBE2N, UBE2Q1, UBE2Q2, UBE2S, UBE2V1, UBE2V2, UBE2Z, UBE3C, UBIAD1, UBL3, UBL5, UBL7, UBLCP1, UBQLN2, UBR7, UBXN1, UCHL3, UCHL5, UCK1, UCP2, UFC1, UFD1, UGCG, UGP2, UHMK1, UMAD1, UPRT, UQCC2, UQCR10, UQCR11, UQCRB, UQCRC1, UQCRC2, UQCRFS1, UQCRH, UQCRQ, URI1, URM1, UROS, USB1, USE1, USO1, USP10, UTP3, UTP4, UXT, VAMP5, VAMP8, VAPA, VASP, VAT1, VDAC1, VDAC2, VEGFB, VIM, VKORC1, VMA22, VMP1, VNN2, VOPP1, VPS25, VPS26C, VPS35, VPS35L, VPS4B, VPS51, VPS72, VSIR, VTA1, VTI1B, WASF2, WASHC3, WBP1, WBP1L, WDR1, WDR54, WDR82, WDR83OS, WIPI2, WRNIP1, WSB2, WTAP, XBP1, XPA, XRCC1, XRCC5, XRCC6, XRN2, XTBD1, YBEY, YBX1, YBX3, YEATS4, YIF1A, YIF1B, YIPF1, YIPF5, YKT6, YME1L1, YWHAH, YWHAQ, YWHAZ, ZBED11, ZBTB35, ZCCHC10, ZCCHC17, ZCCHC7, ZCRB1, ZDHHC12, ZDHHC2, ZDHHC3, ZDHHC7, ZER1, ZFAND1, ZFAND3, ZFAND6, ZFTRAF1, ZMAT2, ZMAT5, ZNF146, ZNF264, ZNF277, ZNF410, ZNF428, ZNF511, ZNF524, ZNF581, ZNF585A, ZNF664, ZNF672, ZNF688, ZNF706, ZNF787, ZNF830, ZNHIT1, ZNRD2, ZSWIM7, ZYX
